Paper: PMC9622941
Gene lists read by software from the paper's tables and supplementary files (Rummagene). Names were converted to human gene symbols, whatever the organism studied; row order is not kept.

Column: fbioe-10-998774.nxml--Gene
Caption: custom primers (Microsynth, Balgach, Switzerland) or Gene Expression Assays (Applied Biosystems, Carlsbad, United States) (**Table 2**)  Details of source material from each donor usedCOL2A1COL10A1ACANRunX2OCRPLP0COMPPRG 4Sox9ALP
Genes (6): BGLAP, RPLP0, COL2A1, ACAN, COMP, COL10A1
